Source: Rummagene, which extracts columns of genes from supplementary tables. Genes are given as human symbols even where the study used another organism, and not in the table's order.

Genes (11): YWHAE, HSPA8, YWHAH, YWHAZ, SFN, HSPA9, YWHAG, YWHAB, HSPA5, TUBB, TUBA1B
Column: 41556_2026_2079_MOESM13_ESM.xlsx-Sheet1-Gene_Names

Paper: PMC13751295
